Gene lists read by software from the paper's tables and supplementary files (Rummagene). Names were converted to human gene symbols, whatever the organism studied; row order is not kept.

Genes (29): THBS3, ZFYVE9, RBBP8, TSG101, TCP1, ZNF791, JAKMIP1, MRPL9, PHF14, SFMBT1, VIM, RSRC2, SPHK2, TGFB1I1, DNM2, KRT83, CPNE1, EPHB4, HSPA8, PTH, SCAMP2, RACGAP1, ODC1, NAGK, DYRK1B, LUM, TMEM60, RASD1, RNF6
Column: peerj-12-18367-s003.pdf-353-Input

Genes (28): UBC, ZNF217, TGFB1, MAP3K5, NUP133, DYNLL2, ZFPM2, STK11, KPNA2, SORL1, SENP3, PTPN4, F3, IL12A, RB1CC1, DAXX, TRIM3, TMEM165, TGM1, RAD23A, S100A10, RHOC, MYF5, LIN7B, RPA2, ELK3, PKMYT1, PCBP1
Column: peerj-12-18367-s003.pdf-353-Input_1

Paper: PMC11639864
